Paper: PMC8115141
Gene lists read by software from the paper's tables and supplementary files (Rummagene). Names were converted to human gene symbols, whatever the organism studied; row order is not kept.

Column: 41419_2021_3754_MOESM2_ESM.xlsx-Table_S2-Hugo_Symbol
Caption: Supplementary Table
Genes (349): ABCB1, ABL1, ABRAXAS1, ACIN1, ACVR2A, ADGRA2, AJUBA, AKT1, AKT3, ALK, APC, APOB, AR, ARID1A, ARID5B, ASPM, ASXL1, ASXL2, ATF7IP, ATM, ATP2B3, ATR, ATRX, ATXN3, AURKA, AXIN1, AXIN2, AXL, BARD1, BCL2L1, BLM, BMPR1A, BRAF, BRCA1, BRCA2, BRD4, BRD7, BRIP1, C1QA, CACNA1A, CARD11, CBL, CCND1, CCND2, CCND3, CCNE1, CD70, CD74, CDC73, CDH23, CDK12, CDK13, CDK4, CDKN1A, CDKN2A, CHD3, CHD4, CHD8, CHEK2, CHI3L1, CIC, CNBD1, CNOT9, CNTN5, CNTNAP1, CNTNAP5, COL5A1, CREBBP, CSDE1, CSF1R, CSMD3, CTCF, CTNNA1, CTNNB1, CTNND1, CUL3, CYBA, CYLD, CYP2D6, DACH1, DAZAP1, DDR2, DDX3X, DHX9, DIAPH2, DMD, DNMT3A, DOT1L, DTX1, DUSP22, DYSF, EEF2, EGFR, EGR3, EIF1AX, EIF4A2, EP300, EPAS1, EPC1, EPHA2, EPHA3, EPHA5, EPHB1, EPHB2, EPHB6, ERBB2, ERBB3, ERBB4, ERCC2, ERCC3, ERCC5, ERG, EXT1, EXT2, EZH2, FAM135B, FANCA, FANCD2, FANCG, FANCL, FANCM, FAP, FAT1, FAT2, FAT3, FBXW7, FGFR1, FGFR2, FGFR3, FGFR4, FLCN, FLNA, FLT1, FLT3, FLT4, FOXA1, FOXL2, FOXP1, FUBP1, FXR1, GALNT12, GATA2, GATA3, GNA13, GNAS, GRIN2A, GRIN2D, GTF2I, H1-2, H2BC17, H4C9, HCLS1, HDAC1, HGF, HSP90AA1, HSPA8, HUWE1, IFNGR1, IKBKE, IKZF1, IL10, IL6ST, IL7R, INPP4B, INPPL1, IRF2, IRF6, IRS2, JAK2, JAK3, JUN, KDM5A, KDM5C, KDM6A, KEL, KIF1A, KLF5, KMT2A, KMT2B, KMT2C, KMT2D, KRAS, KRT222, LATS1, LATS2, LRP1B, LRRC14, MACF1, MAGI2, MAP2K1, MAP2K2, MAP3K1, MDM4, MECOM, MED12, MET, MGA, MGMT, MITF, MLH1, MPL, MRE11, MSH2, MSH3, MTOR, MUC6, MYD88, MYH9, NAV3, NBN, NCOR2, NF1, NFE2L2, NFKBIA, NIPBL, NOS3, NOTCH1, NOTCH2, NOTCH3, NOTCH4, NRAS, NRP2, NSD2, NSD3, NTHL1, NTRK2, NUP133, NUP210L, NUP93, OR4A15, PALB2, PARP1, PASK, PAX5, PBRM1, PCK1, PDCD1, PDCD1LG2, PDGFRA, PDGFRB, PDS5B, PGR, PHF6, PIK3C2B, PIK3CA, PIK3CG, PIK3R1, PIM1, PKD1L2, PLCB4, PMS1, PMS2, PNRC1, POLE, POLQ, POLRMT, POM121, PPP6C, PRDM1, PRKAR1A, PSG2, PSIP1, PTCH1, PTCH2, PTEN, PTPRC, PTPRD, RAD50, RAD51, RAD51B, RAD51C, RAD51D, RAD52, RAF1, RANBP2, RARA, RASA1, RB1, RBM10, RFC1, RHOA, RICTOR, RINT1, RIT1, RNF111, RNF43, ROBO3, RPTOR, RUNX1, RUNX1T1, RXRA, RYR1, SDHA, SDHC, SEMA3A, SERPINB4, SETBP1, SETD2, SGCZ, SIN3A, SLC33A2, SLIT2, SLX4, SMAD2, SMARCA1, SMARCA4, SMC1A, SMC3, SPOP, SPTA1, SPTAN1, SRC, STAG2, STAT1, STAT3, SUFU, SYK, SYNE1, TAF1, TAF15, TBL1XR1, TBX3, TCF7L2, TET2, TGFBR2, TLR4, TMPRSS2, TP53, TP63, TP73, TSC1, TSC2, TSHZ3, TSNARE1, TUBB3, USP9X, VHL, WRN, WT1, XPO1, XRCC1, XRCC2, ZBTB7B, ZFHX3, ZFP36L1, ZFP36L2, ZMAT3, ZMYM2, ZNF750

Column: 41419_2021_3754_MOESM2_ESM.xlsx-Table_S3-Hugo_Symbol
Caption: Supplementary Table
Genes (459): ABCA13, ABCC11, ABL1, ABRAXAS1, ACVR1, ACVR1B, AKT2, AKT3, ALB, ALK, AMER1, ANKRD11, APC, APOB, AR, ARAF, ARFGEF1, ARHGAP35, ARID1A, ARID1B, ARID2, ARID5B, ASPM, ASXL1, ASXL2, ATF7IP, ATM, ATR, ATRX, AURKA, AURKB, AXIN1, AXIN2, AXL, B2M, BAP1, BARD1, BCL2, BCL2L11, BCOR, BLM, BMPR1A, BRAF, BRCA1, BRCA2, BRD3, BRD4, BTG2, BTK, BTLA, C10orf105, CACNA1A, CARD11, CBFB, CBL, CCND1, CCND3, CD70, CDC73, CDH1, CDH23, CDK13, CDK4, CDK8, CDKN1B, CDKN2A, CHD3, CHD4, CHD8, CHEK1, CHEK2, CIC, CNBD1, CNOT9, COL1A1, COL2A1, COL5A1, COL5A2, COL5A3, CREB3L3, CREBBP, CRLF2, CSDE1, CSF1R, CSF3R, CSMD1, CSMD3, CTCF, CTLA4, CTNNA1, CTNNA2, CTNNB1, CTNND1, CUL1, CUL3, CUX1, CYLD, DACH1, DCC, DDR2, DDX3X, DHX9, DIAPH2, DICER1, DIS3L2, DMD, DNMT3A, DOT1L, DPYD, DUSP22, EEF2, EGFR, EGR3, EIF1AX, ELAC2, ELF3, ELMO1, EMSY, EP300, EPAS1, EPHA2, EPHA3, EPHA5, EPHB1, EPHB2, EPHB4, EPHB6, ERBB2, ERBB3, ERBB4, ERCC2, ERCC3, ERCC4, ERCC5, ESR1, ETS1, EXT1, EZH2, FANCA, FANCC, FANCD2, FANCE, FANCG, FANCL, FANCM, FAS, FASLG, FAT1, FAT2, FAT3, FBXW7, FCGR1A, FCGR2A, FCGR2B, FCGR3A, FGF10, FGF19, FGF3, FGFR1, FGFR2, FGFR3, FGFR4, FH, FLCN, FLNA, FLT1, FLT3, FLT4, FOXA2, FOXP1, FUBP1, G3BP1, GABRA6, GALNT12, GATA3, GFRAL, GNA11, GNA13, GNAS, GNG2, GPS2, GRB7, GRIN2A, GRIN2D, GRM3, H2AC16, H2BC5, H3-3A, H3-5, H3C8, HCLS1, HDAC9, HGF, HNF1A, HOXA13, HSD3B1, HSP90AA1, HUWE1, IDH1, IDH2, IFNGR1, IGF1R, IKBKE, IKZF1, IL7R, INPP4B, INPPL1, IRF2, IRF6, IRS2, ITGB3, ITK, JAK1, JAK2, JAK3, KANSL1, KCNQ2, KDM5A, KDM5C, KDM6A, KDR, KEAP1, KEL, KIF1A, KMT2A, KMT2B, KMT2C, KMT2D, KNSTRN, KRAS, LAMA2, LATS1, LATS2, LCP1, LEMD2, LIFR, LRP1B, LRP2, LRRC14, LZTR1, MACF1, MAGI2, MAML2, MAP2K1, MAP2K2, MAP2K4, MAP3K13, MAP3K4, MAPK1, MAX, MECOM, MED12, MEF2C, MEN1, MET, MGA, MGMT, MITF, MLH1, MLH3, MNDA, MNX1, MPL, MRE11, MS4A1, MSH2, MSH3, MSH6, MSR1, MST1R, MTOR, MUC6, MUTYH, MYC, MYCL, MYH9, NAV3, NBN, NCAM2, NCOR1, NF1, NF2, NFE2L2, NIPBL, NKX3-1, NOS3, NOTCH1, NOTCH2, NOTCH3, NOTCH4, NPM1, NRAS, NSD1, NSD2, NTHL1, NTM, NTRK2, NUP133, NUP93, NUP98, OR2T4, PALB2, PAX5, PBRM1, PDGFRA, PDGFRB, PDS5B, PEX11A, PGR, PHF6, PIK3C3, PIK3CA, PIK3CB, PIK3CG, PIK3R1, PIK3R2, PIM1, PLCB4, PLXNB2, PMS1, PMS2, POLD1, POLE, POLQ, POT1, POU2AF1, PPP2R1A, PRDM16, PRKAA1, PRKAR1A, PRKDC, PRKN, PSIP1, PTCH1, PTEN, PTPDC1, PTPRB, PTPRC, PTPRD, RAD21, RAD50, RAD51, RAD51B, RAD52, RAD54L, RAF1, RARA, RASA1, RB1, RBM10, RECQL, RET, RFC1, RGS3, RHEB, RHOA, RICTOR, RINT1, RIT1, RNASEL, RNF111, RNF43, ROBO1, ROBO2, ROBO3, ROS1, RPS6KA3, RPTOR, RRAS2, RUNX1, RXRA, RYR1, RYR2, SCAF4, SDHA, SDHB, SERPINB3, SERPINB4, SETBP1, SETD2, SETDB1, SF1, SF3A1, SFXN4, SIN3A, SLC1A2, SLC22A2, SLX4, SMAD2, SMAD4, SMARCA1, SMARCA4, SMARCB1, SMARCE1, SMC1A, SMO, SNTG1, SOS1, SOX2, SOX9, SPOP, SPTA1, SPTAN1, SRSF2, STAG2, STAT3, STK11, SUCLG1, SUFU, SYK, TAF1, TBL1XR1, TBX22, TCF12, TCF3, TENM3, TENT5D, TET2, TGFBR1, TGFBR2, TGIF1, THRAP3, TLR4, TMEM132D, TMPRSS2, TMSB4X, TNFAIP3, TNFRSF14, TNN, TOP2A, TP53, TP53BP1, TP73, TRAF3, TRIO, TRPC5, TSC1, TSC2, TUBA3C, TXNIP, TYR, UNCX, USP8, USP9X, WRN, WT1, XPO1, XRCC2, ZBTB20, ZC3H12A, ZCCHC12, ZFHX3, ZFP36L1, ZFP36L2, ZMAT3, ZMYM2, ZMYM3, ZNF133, ZNF521
